Paper: PMC6510732
Source: Rummagene, which extracts columns of genes from supplementary tables. Genes are given as human symbols even where the study used another organism, and not in the table's order.

Column: 41389_2019_145_MOESM3_ESM.xls-S1-Unnamed_1; 41389_2019_145_MOESM3_ESM.xls-S2-Unnamed_1; 41389_2019_145_MOESM3_ESM.xls-S3-Table_S3_The_kinase_ranking_results_from_MAGeCK_analysis
Caption: no FGFR2 amplification, such as AGS and SNU16, are insensitive to AZD4547 (Supplementary Fig. **S1**)  Supplementary tables
Genes (506): CDK12, PRKCA, CSNK1A1, TRPM7, PRKACB, MAP3K4, MTOR, RIOK3, RIPK1, GRK2, PASK, MELK, NEK11, CDC7, SGK3, ROCK1, ACVR1B, PIM1, PTK6, EPHB6, CDK17, GRK4, DCLK2, CASK, TRPM6, MAK, BMP2K, ACVRL1, IKBKE, STK39, HASPIN, CSNK1D, GRK5, CDK19, WNK4, PRKCI, BUB1, GAK, PLK2, TTBK1, SCYL2, FES, PLK4, POMK, GUCY2C, PRAG1, TTBK2, KSR1, SRC, PRKAA1, PRKX, TGFBR2, DAPK1, STK4, PDK4, PINK1, PRKCZ, VRK1, IRAK3, EIF2AK2, OXSR1, ADCK1, MAPK13, PKDCC, MYLK4, FGFR3, CDK7, TLK2, DMPK, PRKCG, NUAK1, EPHB4, BRDT, PIK3R4, MAPK6, NPR1, TBCK, STK36, CDC42BPA, SMG1, ABL2, BUB1B, BRSK2, ULK2, INSRR, TAOK3, PRKCH, FGFR2, CAMK1, MAP2K2, NEK10, ITK, DYRK3, NEK9, TRIM28, TRIM24, STK35, SIK2, MAP3K20, MAP2K5, MAP3K7, PRKCD, NPR2, ILK, MST1R, EPHA4, TESK1, FGFR4, CAMK1D, TGFBR1, GRK1, CIT, SBK1, MAPK1, ALPK2, MAPK7, STK10, ZAP70, PIM3, STK26, PRKD1, CDC42BPG, FER, STKLD1, TLK1, AMHR2, ANKK1, ADCK2, FYN, PDK3, AKT2, SYK, CSNK1E, STK16, ROR2, STK3, CDK1, TIE1, ALPK3, DYRK4, WHR1, STK24, WEE1, MYLK, EPHA5, KSR2, MINK1, MARK4, DAPK3, TSSK6, IRAK1, COQ8B, CHEK2, GRK6, TEX14, FGFR1, MAP3K11, MAPK3, BMX, MUSK, SIK1, PKN2, EPHA1, AAK1, TNK1, MAP3K2, ULK3, CDK9, FLT1, EIF2AK1, INSR, RIOK2, EIF2AK4, EPHA3, ERN2, GSK3A, SNRK, RPS6KA3, STK17A, MAPK11, PRKG1, STK11, ARAF, DDR1, EPHA10, GRK7, MAPKAPK3, PDGFRA, LIMK2, IRAK2, PAK3, NEK2, MAP3K13, ROS1, MAP3K19, DCLK1, MAPK15, RYK, RSKR, CDK2, ABL1, TRIO, PTK2B, MAP2K1, CAMK2A, MAST1, AKT3, TEC, DSTYK, BMPR1A, SLK, PKN1, RIPK4, NEK1, GRK3, NEK7, FASTK, PLK1, TNIK, RIPK2, TYRO3, NEK8, MYO3A, SRMS, CAMK2G, PRKCB, RPS6KC1, CDKL3, BLK, CAMKK2, NEK6, MAP3K5, STK25, RPS6KA5, ALPK1, TRRAP, BRD2, CSNK1G2, HIPK4, LATS2, RNASEL, EPHA2, TYK2, ACVR2A, MAP4K5, JAK2, PBK, PXK, NTRK2, WNK1, LMTK2, MAP3K6, MOS, DDR2, MAST4, STK17B, CDKL5, CAMK4, WNK2, PKMYT1, NEK5, PHKG2, PHKG1, BRSK1, FLT3, AURKB, FRK, GUCY2D, PDK1, CLK1, MKNK1, RPS6KA4, CDKL4, CLK3, SBK2, BCKDK, EPHA8, LYN, LATS1, NUAK2, HIPK2, PRKG2, RIOK1, IGF1R, CDK4, BRD3, CLK2, ULK4, DYRK1A, SRPK3, CLK4, MAP4K4, CAMKV, PEAK1, TRIB3, EPHA6, CAMKK1, DAPK2, TNNI3K, CHEK1, MAP3K14, TRIB1, PRP4K, PRKD2, DYRK2, MAPK10, AURKC, TTK, TESK2, RAF1, RET, ATR, CAMK1G, MKNK2, EGFR, PAK6, CDK18, ERN1, NEK3, KIT, CDKL2, MAPK8, PRKDC, RPS6KA6, EPHB3, TXK, PAK2, PTK7, NRBP2, CDC42BPB, GSK3B, CDK3, MAST2, MAP3K15, CDK10, STK32B, PRKCE, TEK, VRK3, TP53RK, MASTL, MAPKAPK5, HIPK1, CSF1R, KDR, NRK, CDK11A, CDK14, MAPKAPK2, MAP3K12, STK40, PSKH1, STK32A, IKBKB, CSNK1G3, TAOK2, JAK1, NEK4, CHUK, PIM2, EPHA7, ERBB3, AURKA, MYO3B, MYLK2, PNCK, SRPK2, IRAK4, CSNK2A2, OBSCN, MATK, LMTK1, RPS6KA2, PRKACA, MAP3K10, BRAF, LMTK3, MET, CSNK1A1L, TSSK3, MAP2K7, HIPK3, EPHB1, NTRK1, PDIK1L, CSK, WNK3, PTK2, ATM, TTN, MAPK14, TAF1, CDKL1, VRK2, ACVR1, ERBB2, TAF1L, STK31, PRKACG, CDK20, ALK, CSNK2A1, SIK3, LRRK1, LCK, MAP3K3, CDK6, CDK8, MARK2, PRKCQ, PAK5, LRRK2, LIMK1, MAP3K9, ROCK2, FLT4, MAP3K1, BMPR2, MARK1, MYLK3, MOK, NRBP1, UHMK1, AKT1, MAP4K3, KALRN, TRIB2, MAP4K2, EEF2K, SPEG, RPS6KL1, TSSK4, PRKAA2, SGK2, TNK2, MAP4K1, MAP2K4, HCK, MARK3, ACVR1C, DYRK1B, BTK, FGR, MAST3, NTRK3, MAP2K3, NLK, STRADA, LTK, YES1, ERBB4, SCYL1, MAPK4, PKN3, STK38L, MAPK12, CDK13, PRKD3, STK33, JAK3, ROR1, SCYL3, AXL, BMPR1B, PDGFRB, PDK2, ADCK5, HSPB8, STK38, MERTK, CAMK2B, BRD4, CILK1, MLKL, TRIM33, RIPK3, ULK1, BCR, PAK4, STRADB, SRPK1, RPS6KB2, STK32C, DCLK3, STYK1, CAMK2D, SGK1, CDK5, ACVR2B, PLK3, MAP2K6, TBK1, PAK1, MAPK9, RPS6KA1, MAP3K8, CSNK1G1, TAOK1, CDK15, RPS6KB1, COQ8A, PDPK1, CDK16, EPHB2, HUNK, EIF2AK3
